Gene lists read by software from the paper's tables and supplementary files (Rummagene). Names were converted to human gene symbols, whatever the organism studied; row order is not kept.

Genes (9): UCHL1, LRRK2, PARK7, PRKN, HTRA2, SNCA, ATP13A2, GIGYF2, PINK1
Column: dnares-14-079.nxml--Locus
Caption: are within orphan PARK loci (Table 6) and 51 in non-OMIM PD loci (Table **7**)  Candidate genes for non-OMIM PARK lociGAP43LsampLRRC58FSTlDMXL1FEM1CCSNK1G3LNPEPFNIP1ACSL6SEPT8UBE2BJMJD1BMATR3C6ORF49SRFHSP90AB1EEF1A1MGC11257GNA12ACTBMGC12966RAC1RBM18HSPA5GAPVD1KIAA0515KIAA1279CHORDC1VMAT2STX8UBBSREBF1USP32POLDIP2PHF12NF1EVI2ALIG3ICAM5CDC37ZNF44NFIXNDRG3MAFBPTPRTADAMTS5PGRMC1

Genes (8): SNCA, PARK7, MAPT, SNCAIP, PINK1, NR4A2, UCHL1, ATP13A2
Column: dnares-14-079.nxml--Gene

Genes (43): GAPVD1, STX8, USP32, UBE2B, NFIX, ZNF44, GAP43, DMXL1, KDM3B, ADAMTS5, PGRMC1, NF1, LRRC58, LNPEP, PHF12, HSP90AB1, GNA12, HSPA5, SLC18A2, CDC37, SEPTIN8, EVI2A, LIG3, FEM1C, POLDIP2, EEF1A1, RBM18, MATR3, ICAM5, UBB, NDRG3, SREBF1, CHORDC1, SRF, ACTB, PTPRT, CSNK1G3, KIFBP, ACSL6, MAFB, PRRC2B, RAC1, FNIP1
Column: dnares-14-079.nxml--Symbol

Paper: PMC2779897
